Paper: PMC9890581
Gene lists read by software from the paper's tables and supplementary files (Rummagene). Names were converted to human gene symbols, whatever the organism studied; row order is not kept.

Column: v1.xml-TABLE_XVIII-Unnamed_0
Genes (8): C6 C7 C3 C9 C2 C12orf57 C5 C4A
